Paper: PMC9440614
Source: Rummagene, which extracts columns of genes from supplementary tables. Genes are given as human symbols even where the study used another organism, and not in the table's order.

Column: v1.xml-Table_4-ALK_fusion_partner_gene
Genes (6): CAD, DIAPH2, EML4, SLMAP, SPTBN1, STRN

Column: v1.xml-Table_5-Fusion_gene_partner
Genes (13): CAD, CENPF, DIAPH2, EML4, MAPRE3, PPP1R21, PPP4R3B, PRKAR1A, PRKAR1B, SLMAP, SPTBN1, STRN, WDCP
